Gene lists read by software from the paper's tables and supplementary files (Rummagene). Names were converted to human gene symbols, whatever the organism studied; row order is not kept.

Genes (7): CCL1, CCL11, CCL13, CCL7, CCL8, IL4, MIF
Column: jpr-16-1713.nxml--Description

Genes (10): CCL17, CCL19, CCL20, CCL21, CCL22, CCL24, CCL25, CCL26, CCL27, TNF
Column: jpr-16-1713.nxml--Cytokines_with_a_Biological_Rationale_for_a_Possible_Association_with

Genes (11): CX3CL1, CXCL10, CXCL11, CXCL12, CXCL13, CXCL16, CXCL2, CXCL5, CXCL6, CXCL9, IL2
Column: jpr-16-1713.nxml--Cytokines_with_No_Biological_Rationale_for_a_Possible_Association_with

Paper: PMC10224727
